Source: Rummagene, which extracts columns of genes from supplementary tables. Genes are given as human symbols even where the study used another organism, and not in the table's order.

Genes (25): AFF4, AP1AR, ARFGEF1, ARFGEF2, BRSK2, CAST, CCNY, CENPA, CKLF, CMTM4, IRS1, KIF1B, MAGI1, NDRG1, NDRG3, NHSL2, NIPBL, PANK4, PLEC, POLR2M, SASH1, SRRM2, TJP2, WDR44, WDR7
Column: BCJ-476-3081-s2.xlsx-Sheet1-Unnamed_1; BCJ-476-3081-s2.xlsx-Sheet1-Unnamed_20
Caption: 12 phosphosites in this category were observed not to change in the other screen (**Supplementary Excel File S2**)  Supplementary Excel File S2

Genes (30): AFF4, AP1AR, ARFGEF1, ARFGEF2, BRSK2, CAST, CCNY, CENPA, CKLF, CMTM4, IRS1, ITSN1, KIF1B, MAGI1, MYCBP2, NDRG1, NDRG3, NEDD4L, NHSL2, NIPBL, PANK4, PLEC, POLR2M, SASH1, SRRM2, STX12, STX7, TJP2, WDR44, WDR7
Column: BCJ-476-3081-s3.xlsx-Significant_RXRXXST_Phosphosite-Unnamed_1
Caption: an RXRXXS/T motif is the likely site of phosphorylation (>95% confidence) (Figure 2C and **Supplementary Excel file S3**)  Supplementary Excel File S3

Genes (34): ACAP3, BMP2K, BRMS1, CRTC2, DUT, GLYR1, ICE1, ITSN2, KIF7, KMT2C, LDLRAP1, MAP1B, MTA3, MYO5A, MYO9A, NAV1, NCOR1, NUCKS1, PARD3, PATL1, PHRF1, PKP4, PMS2, PPP1R12A, RBL2, RFX7, SCML2, SRRM1, STK40, TBX18, TBX2, TET2, TLN2, TOP2B
Column: BCJ-476-3081-s3.xlsx-Screen1SP_TP_Motif_Phosphosites-Unnamed_1
Caption: an RXRXXS/T motif is the likely site of phosphorylation (>95% confidence) (Figure 2C and **Supplementary Excel file S3**)  Supplementary Excel File S3

Genes (162): ABI2, ABLIM1, ADAM9, ADCY6, ADD3, AFAP1L1, AFDN, AGFG1, AHI1, AHNAK, AMOTL1, APPL1, ARAF, ARHGAP21, ARHGEF11, ARHGEF17, ARHGEF40, ATXN2, ATXN2L, BAG3, BAIAP2L1, BASP1, BRPF1, BRSK2, BTBD7, CARMIL2, CAST, CBARP, CCDC120, CCDC6, CCP110, CDCA3, CDK16, CELSR1, CENPC, CHAF1A, CLCC1, CNKSR3, CNTLN, COBLL1, CSDC2, DACT3, DBNL, DENND4A, DYNC1LI1, EFCAB7, ENAH, EPB41, EPB41L1, EPB41L2, EPB41L5, ERC1, EXOC7, FAM219A, FARP2, FGFR3, FOXK1, FSD1, GAPVD1, GLI2, GPATCH8, GPS1, GRB10, HECW2, IRS1, ITSN1, JMY, KIF13B, KIF21A, KSR1, LARP6, LASP1, LIMK1, LMOD1, MACF1, MAP3K21, MAP7D1, MAPKBP1, MARK2, MICALL1, MID1, MID2, MIEF1, MPZL1, NAV1, NEDD4L, NHSL3, OSBPL11, PACSIN3, PALM, PAN3, PARD3B, PARVA, PCDH7, PHLDB1, PI4K2A, PIKFYVE, PKP2, PLEC, PLEKHG1, POLR2A, PPFIA1, PPP1R35, PPP1R37, PRKCA, PRKD3, PRR36, RAB11FIP1, RAB11FIP5, RAB12, RALGPS2, RANBP3, RBM15, ROBO1, RTKN, SAMD4A, SAMHD1, SCARF2, SCRIB, SENP3, SF3B1, SH3PXD2A, SHROOM2, SIPA1, SLC12A6, SLC12A7, SLC6A15, SLC7A2, SMAP2, SMCR8, SNAP23, SNTB1, SNTB2, SORBS3, SOWAHA, SOWAHC, SPATA6, SPTBN1, SRGAP2, SRSF9, STIM1, STIM2, STK10, TANC1, TAOK1, TAOK2, TBC1D10A, TBC1D10B, TBC1D9B, TMEM51, TNIK, TOM1L1, TPPP, TRIP12, USP24, USP31, USP6NL, VCPIP1, WNK2, WWP2, ZDHHC5, ZYX
Column: BCJ-476-3081-s3.xlsx-Screen2SP_TP_Motif_Phosphosites-Unnamed_1
Caption: an RXRXXS/T motif is the likely site of phosphorylation (>95% confidence) (Figure 2C and **Supplementary Excel file S3**)  Supplementary Excel File S3

Genes (5): CSPP1, FGD1, MAGI1, SGTB, SRSF3
Column: BCJ-476-3081-s3.xlsx-Screen1_RXRS_Motif_Phosphosites-Gene_name
Caption: an RXRXXS/T motif is the likely site of phosphorylation (>95% confidence) (Figure 2C and **Supplementary Excel file S3**)  Supplementary Excel File S3

Paper: PMC6824681
